Paper: PMC4824386
Gene lists read by software from the paper's tables and supplementary files (Rummagene). Names were converted to human gene symbols, whatever the organism studied; row order is not kept.

Column: pgen.1005932.s007.xlsx-Sup_Table_5-Unnamed_20
Caption: a healthy subject, S7 (e). Orange, mutation detected by amplicon resequencing. See S4 and **S5**  A list of exonic mutations found in iPSC lines derived from EPCs of donor S7.The exome sequencing data for each iPSC line is shown together with the Mutant Allele Frequency (MAF) and consequence of the mutation using SIFT prediction. Each iPSC line is compared to the subject’s fibroblasts, taken to be the reference genome for the S7 donor. Mutations that are present are shown in pink and those that are absent in green. Deep sequencing revealed the presence of some of these mutations at low frequency in the EPC population (orange).(XLSX)  Click here for additional data file
Genes (21): ABCA12 BRSK1 CCN1 CHRM4 CLTC ETS2 FAM135A GCNA H2AC7 HOMER2 HSD11B2 INSYN2A KCNMA1 LAMB2 MASP2 MCTP2 OAS3 SCN10A SERPINA12 UNC80 ZNF23

Column: pgen.1005932.s005.xlsx-Sup_Table_3-Unnamed_9
Caption: genes indicate two adjacent SNVs. Green, mutation absent; pink, mutation present. See S2 and **S3**  A list of exonic mutations found in iPSC lines derived from fibroblasts of donor S2.The exome sequencing data for each iPSC line is shown together with the Mutant Allele Frequency (MAF) and consequence of the mutation using SIFT prediction. Each iPSC line is compared to the subject’s fibroblasts, taken to be the reference genome for the S2 donor. Mutations that are present are shown in pink and those that are absent in green.(XLSX)  Click here for additional data file
Genes (54): ABCA12 ALDH1A3 C10orf71 CC2D2B CDAN1 CDCA7 DALRD3 DOCK2 EFCAB6 EGF ERLIN2 EXOC4 FAM133B GCN1 GRIN2A HDAC4 IKZF3 JAM2 JPH3 KCNA2 KCNK9 KCNQ3 LIG1 LRRC43 MARCHF7 MARS2 MLC1 NCAPH NCKAP5 NID2 NPAP1 NPHP3 NTN1 NTRK2 NUP205 OR10A7 OR10J1 OR6V1 PKHD1 PLAAT4 PRSS37 PTPRD RFX6 RLN3 SCYL2 SELP SPG7 TCAF1 TECPR2 TRIM46 TRRAP UBA7 USP24 ZYG11A

Column: pgen.1005932.s006.xlsx-Sup_Table_4-Unnamed_20
Caption: well as a healthy subject, S7 (e). Orange, mutation detected by amplicon resequencing. See **S4**  A list of exonic mutations found in iPSC lines derived from EPCs of AATD patient.The exome sequencing data for each iPSC line is shown together with the Mutant Allele Frequency (MAF) and consequence of the mutation using SIFT prediction. Each iPSC line is compared to the subject’s fibroblasts, taken to be the reference genome for the AATD patient. Mutations that are present are shown in pink and those that are absent in green. Deep sequencing revealed the presence of some of these mutations at low frequency in the EPC population (orange).(XLSX)  Click here for additional data file
Genes (22): APC C7orf57 CADPS2 CDH8 CSMD1 DAB2 DHX33 DPPA4 EIF3D FAM107B INPP5D KCNA1 KIF14 LRP1B LYVE1 NLGN4X OR10T2 RNF215 SLC9A4 SPACA1 ZNF429 ZNF711

Column: pgen.1005932.s004.xlsx-Sup_Table_2-Unnamed_9
Caption: different individuals, a 65-year-old alpha-1 antitrypsin deficiency patient (AATD) (b) and a healthy subject, **S2**  A list of exonic mutations found in iPSC lines derived from fibroblasts of AATD patient.The exome sequencing data for each iPSC line is shown together with the Mutant Allele Frequency (MAF) and consequence of the mutation using SIFT prediction. Each iPSC line is compared to the patient’s fibroblasts, taken to be the reference genome for the AATD patient. Mutations that are present are shown in pink and those that are absent in green.(XLSX)  Click here for additional data file
Genes (70): ABCA13 ACTB AGMO AKAP13 ANKRD33 ATF7IP BAHCC1 BTBD7 CAD CALML4 CHRM2 CHRNB2 COL4A5 CRACD CTSO DCAF5 DCHS1 DEFB129 DLX1 DNAH11 ERBB4 ERCC3 FGD1 GCC2 GJB5 GNPTAB GRK2 GSN IMPG2 KCTD9 LRRFIP1 MAD2L2 MGA MSH4 MUSK MYO7A MYRFL NUP188 OR14K1 OR1L1 PACS2 PC PCDHB10 PCLO PCNX2 PDCL PKHD1L1 QRFPR RPS6KA2 RRM1 RXFP3 SANBR SH3BP2 SLC15A1 SLC4A11 SNTA1 SPATC1 SYNPO SYT6 TAF6 TCF4 TCHHL1 TLR8 TMEM132C TMEM79 TP63 TROAP TSTD1 USH2A ZBTB47
